Paper: PMC8479568
Gene lists read by software from the paper's tables and supplementary files (Rummagene). Names were converted to human gene symbols, whatever the organism studied; row order is not kept.

Column: BJR-10-619.nxml--Factor
Caption: factors linked to bone remodelling and regeneration in osteoblasts from patients with idiopathic ONFH (**Table II**)  Secretion of soluble factorsIL-6PGE2MCP-1IL-8M-CSFVEGFOPGRANKLRANKL/OPG ratio (% of OA)
Genes (5): TNFSF11, VEGFA, CCL2, TNFRSF11B, IL6
